Paper: PMC3178302
Source: Rummagene, which extracts columns of genes from supplementary tables. Genes are given as human symbols even where the study used another organism, and not in the table's order.

Column: 2624.nxml--Nearest_gene
Caption: β-cell function [HOMA-B] and insulin resistance [HOMA-IR] [28], glycated hemoglobin [A1C], T2D, and BMI [**Table 3**]  Association of proinsulin loci with other glycemic traitsARAP1MADDPCSK1TCF7L2VPS13C/C2CD4A/BSLC30A8MADD (2nd signal)LARP6SGSM2
Genes (7): ARAP1 LARP6 MADD PCSK1 SGSM2 SLC30A8 TCF7L2
